Paper: PMC11418484
Gene lists read by software from the paper's tables and supplementary files (Rummagene). Names were converted to human gene symbols, whatever the organism studied; row order is not kept.

Column: jitc-12-9-s003.xlsx-cohort_2_metadata_01242023-Genetics
Genes (5): BRAF, EGFR, KRAS, MET, RET
